Paper: PMC5538335
Source: Rummagene, which extracts columns of genes from supplementary tables. Genes are given as human symbols even where the study used another organism, and not in the table's order.

Column: EMMM-9-1052-s008.xlsx-Dataset_EV6-Genesymbol
Genes (10): RAB31, CCNE1, FBXL5, NUP155, GSN, CDKN2A, TIMM17A, SPDL1, TAGLN2, PPP1R3C
